Paper: PMC6297994
Source: Rummagene, which extracts columns of genes from supplementary tables. Genes are given as human symbols even where the study used another organism, and not in the table's order.

Column: 12967_2018_Article_1726.nxml--Gene_symbol
Caption: retained. Thirty circRNAs were responsible for cell migration, 51 were responsible for cell–cell communication, 5**3**  Essential characters of the 17 key DECs responsible for EMIMFSD2ANUP98CRIP1STT3A–LRIG1DENND3METTL15VAV2SFMBT2PLCL2SPRYD3STIM1RICTORUBAP2PGLS
Genes (15): CRIP1 DENND3 LRIG1 METTL15 MFSD2A NUP98 PGLS PLCL2 RICTOR SFMBT2 SPRYD3 STIM1 STT3A UBAP2 VAV2
